Paper: PMC12104547
Gene lists read by software from the paper's tables and supplementary files (Rummagene). Names were converted to human gene symbols, whatever the organism studied; row order is not kept.

Column: dddt-19-4039.nxml-Table_6-Kinases
Genes (9): ABL1, FGFR1, FGFR2, FGFR3, FGFR4, MKNK1, MKNK2, RET, SRC
